Paper: PMC10163765 (part 5 of 5)
Source: Rummagene, which extracts columns of genes from supplementary tables. Genes are given as human symbols even where the study used another organism, and not in the table's order.

Column: 12864_2023_9334_MOESM4_ESM.xlsx-all-Unnamed_1
Caption: Among transcription factors that were highly expressed in both sexes at stage 6/7 (Table **S3**)  Additional file 4 Table S3. Relevant genes in gonad development, especially transcription factors
Genes (930): COPA, SLC25A3, RPL21, FKBP3, PPIG, RAB2A, VAMP3, ZFAND5, CST3, BLVRB, SSRP1, CETN3, UQCRC2, GPS2, UBA1, SSR2, EIF3M, TOP1, DYNLL2, EIF4G2, GATA6, COX5A, RPS9, TSG101, SAP18, TOMM20, SPARC, LRRC47, HSPA5, ALAS2, NUBP1, ATP5F1E, POLR2G, CCT8, TMBIM6, HSPB6, RABL6, ATP5F1D, APLP2, MRPL37, NDUFB10, GNB2, RPL14, ATP6V0E1, GTF2H5, RPL11, OGT, UBE2D3, MRPL49, HNRNPAB, SEC61G, RPRD1B, MRPS33, EIF4B, SH3BGRL3, POLR2E, CIAO2B, HDAC1, SRSF4, MTX1, RAB11A, NDUFB2, HNRNPM, RHOA, CWC15, ERCC1, NAXE, WDR83OS, SF3B1, NDUFB9, IFI35, SFSWAP, ATP6V1G1, IMPDH2, FSTL1, SNX1, CDK5RAP3, EDF1, RPL13A, XAF1, PSMB4, SF3A2, IDH1, PSMA4, SF3B4, ATP5PF, FHL3, AP1S1, HMGB3, RPS28, PGLS, ATP6V1D, DBI, YWHAZ, PPP1R14B, DRAP1, WSB1, CLTA, CIRBP, DKC1, MMP2, HSD17B7, SEC62, BAG6, SNRNP70, DDX39B, TIMM13, S100A6, UQCR10, ZYX, RSRC2, HNRNPA2B1, HSP90AA1, RPS14, RWDD1, GSG1L, OAZ2, BRD7, KDELR2, NIFK, FAU, GPBP1L1, PSMB8, RPL3, RACK1, TMED10, NUDC, COPS8, EMX2, TCF12, DDOST, OSTC, CLK1, C6orf62, UBE2A, UQCRB, GAS1, NAA38, EIF3B, CCNI, MRPS18A, RPS8, AKR1A1, PRPF39, SLBP, WTAP, SMARCE1, NDUFA10, TCF7L1, PPP1CC, DNAJC8, CIB1, TXN2, HNRNPK, EIF3E, MRPL20, EIF5, TIA1, ATP1A1, MRPS2, GLRX5, TAPBP, CDCA5, OAS1, NDUFB1, SSBP3, KHSRP, ID2, PSMC6, UBTF, MFAP4, PIN1, ANXA6, MYEF2, NDUFV1, CDC37, HYI, RPL6, CHTOP, GNG5, DNAJB6, ARHGDIB, CAPZA2, MKRN2, MICOS13, COX7A2L, ARX, SF3A3, HADHA, GOLGA7, PGD, NKAP, SPCS1, ATP5ME, SPCS2, ZNF207, SUCLG1, HNRNPDL, SPTAN1, ATF4, GAPDH, DDX5, LEF1, SKP1, SIRT2, CCT4, FNBP4, NAPA, IDH3G, RPL26, MAPRE1, BOLA1, SQSTM1, GSTM3, HABP4, PHPT1, DAD1, POLR2I, RPL18, ARCN1, YWHAE, ATP5MC1, HMGB1, EIF4A1, RPL29, POMP, EIF2A, KDM1A, VCP, SFPQ, DNTTIP1, EIF3I, GARS1, JUP, OTUB1, NDUFB4, MRPS14, CNN3, NDUFA3, C1QBP, CTNNBIP1, DDA1, RPL30, RPL23A, UBE2Q1, MRPS18B, CHKA, BANF1, CCDC12, RNF10, EVA1B, PPP2R1A, URI1, ZFP36L1, PSMA6, PNN, PAFAH1B3, DCXR, RBM5, RTRAF, PSMD10, LSM7, ILF3, FXYD6, EEF1A1, SNRPD3, PSMD7, RPS7, PSMC3, SNRPG, RCC2, MRPS12, SKA2, RPL36, SRSF10, CZIB, UFC1, HSP90B1, CYB5A, C9orf78, ZNF512, RCN2, DCTN3, VDAC2, EIF3H, TKTL2, SRP19, GPC4, DYNLRB2, VPS52, RCE1, RPS5, SND1, RPL8, HSPD1, EIF3F, TUBB4B, TIMM8B, PLEKHJ1, IFT46, RNASEH2A, SHFL, SLC25A6, BTG1, PARP1, PRDX3, PTP4A1, RPL38, EFEMP2, HSPA12B, FUS, MOV10, AP2S1, WT1, UCHL1, TSSC4, HTRA2, SNRPF, PANK2, ARHGDIA, PRDX5, CHCHD3, NUCB1, DNAJA2, CCNB1, CDK2AP2, AIF1L, SOX4, NONO, GOT2, EPB42, PAIP2, LMAN2, SRSF3, FLOT2, NDUFB5, PNISR, CALM1, PSMB6, CSDE1, MRPL54, RBMX2, RBP5, LAMTOR5, RBM8A, MTCH2, GDI2, RNF7, CD63, SMDT1, AK3, VAT1, SF3B5, CS, NFYC, IFIH1, CLIC1, SRSF6, ZNF706, RFC2, STAT2, MANBAL, GNMT, ALYREF, PSMC2, CIRSR, CDKN1C, SMARCAL1, SH3GLB1, COA4, MTPN, RAB14, S100A1, NDUFB6, S100A10, EIF3K, OSR1, P2RX2, NDUFA8, RAB7A, MYL9, TSPAN3, PYCARD, KIAA1143, ZCRB1, FABP3, FAM50B, POLR2F, RBM23, TARDBP, LHX9, SDCBP, KRT18, TPD52L2, EMC6, ITM2A, CBX5, PDAP1, NDUFS5, SURF1, GABARAP, ZNF326, UBE2E3, RPL24, SNRPB, LAMP1, PHB2, CALR, LUC7L3, TAF7, CCT7, CCT2, LSM2, UTP11, PSMD4, SLTM, PDGFA, RNF146, RXRB, CAPZA1, RPL18A, GLOD4, SSR4, RPS20, AKIRIN2, UBXN1, ADAR, PPP2CA, NUDT5, MDH2, PRDX6, SMAD6, EIF3G, DDIT4, CLPX, DCTN2, PFDN1, CRTC2, RAN, RAC1, STMN1, CDK1, GSTM4, NFE2L2, GUK1, COPS7A, NEK6, ATP5PD, PMP22, CBX1, GTPBP4, RPL31, EWSR1, TST, HP1BP3, SRI, PRKAR1A, EEF1B2, TERF2, LMNB1, BLOC1S6, UBE2L3, CLK3, IFT43, HDAC2, PSMB7, MACROH2A2, POP7, VDAC3, DAZAP1, PRDX4, PCBP2, NDUFA9, NAA50, H2AZ2, MAP2K1, ARF1, ATP6V1F, XPO1, GYPC, GTF2A2, THRAP3, CALM3, MED25, RPL34, NUCKS1, SRRM1, VPS51, ALDH1A2, LRPAP1, MSN, RPSA, PHLDA2, MICOS10, PQBP1, PSME1, MCL1, HMBS, PFDN2, NSRP1, STK26, SRRT, YIF1B, PSMC5, EIF5B, SMARCB1, CSTB, DDX27, PSMD2, FAM32A, PSMD8, PRMT5, GTF2E2, COL1A2, MAZ, SRP72, PSMA7, CAPZB, SEPHS2, MRPL9, PFN2, DEK, RPL35A, SEPTIN7, CAP1, PSMC4, SRSF11, RPS4X, SDHB, SLC4A1, RPL36AL, OGFR, CD2BP2, GNB1, NME2, RPL13, RPS13, SNRPC, EEF1G, TRIM28, IP6K2, SNX12, LAPTM4A, SOX9, SMU1, YWHAQ, ALDH9A1, TRA2A, HNRNPH3, MPHOSPH6, EIF1AY, EIF4E2, TMEM179B, LTAP1, MCRIP1, PCNP, CCT3, TOMM7, STAT1, RPL37, PXK, RAB10, COX6A1, PAF1, UBE2R2, NSMCE1, LUC7L, CIAPIN1, INO80C, POLD2, ATP5F1A, ESD, POLR2C, DYNLL1, MYL6, PSMB5, PSMC1, RBM39, PDIA6, ACIN1, TAF10, EIF4A3, NOP56, PRELID1, IKZF4, GPX1, PNRC2, PPP6C, CYC1, ID3, SART1, EIF3A, COPE, MAX, ATP5IF1, RAB21, NDUFB7, PCNA, TPT1, UQCC2, CHCHD2, IKBKG, ATP5F1B, MRPL13, CTSB, CCT5, CALM2, GABARAPL2, MARCHF2, AIMP1, ASIC4, REXO2, RPS19, DPY30, TLE5, MARCKS, RNPS1, MANF, COX7A2, RPS16, CCT6B, SURF6, HMG20B, SH3GLB2, PARN, SUB1, ISG15, LSM14A, SMARCC1, TPM2, RPL15, MRPL41, NDFIP1, SF1, IER2, NHP2, RIGI, SAE1, PTPMT1, EXOC5, CHMP5, TRAFD1, CSNK2B, STRAP, ZNRF1, RPS23, TAX1BP3, MDM4, CSTF2, GSTO1, IWS1, ATP5MC2, UPF3B, UBE2E1, BASP1, SNRPD1, ARGLU1, SRSF5, TRA2B, HSP90AB1, RPL7, TRAPPC3, METAP2, RPL19, CAPRIN1, MRPS25, G3BP1, RPL5, FIS1, CNBP, KARS1, DENR, MYDGF, TBCB, TPM3, HM13, UROD, MRPL24, HIKESHI, MED22, PRPF19, PSMB1, SEC61B, ANK1, PIN4, BRD2, GYG1, GPATCH11, CFL1, GPI, WDR18, ACO2, MRPL15, ANP32B, HMGN1, NOL7, PSME3IP1, EIF1, PTP4A2, HDGFL2, PKM, USP43, UBE2K, DEDD2, CFAP36, FYTTD1, STIP1, SEC61A1, PUF60, HMGB2, ZMAT2, ECHS1, PSMB3, CDC42, ECI1, YWHAH, MTX2, GNPDA1, AP2M1, HNRNPD, CFAP20, BSG, SPAG7, PPIE, PSIP1, TALDO1, IVNS1ABP, SRRM2, ARPC2, TFG, CLU, CCDC124, RPL4, RPL12, NELFE, SARNP, NOP10, NOLC1, CFAP45, STUB1, LMNB2, EIF3L, NDUFA2, PPP2CB, UQCRFS1, NDUFB3, MRPL11, IDH2, MRPS21, GORASP2, PRMT1, NIPSNAP2, MGST3, TOMM6, ARF4, MRPS15, USF2, VAMP8, ARL1, HDLBP, TCP1, ATP5PB, SMARCA1, CTNNB1, RBM10, UPRT, MESD, SMCO4, ILK, ARPC4, PDLIM4, ATIC, IRF2BPL, CDC26, LEO1, MLF2, ADI1, CASC3, NDUFA13, RPL27, NRBP2, SEC31A, TMEM50A, GRN, ODC1, TIMM50, SF3B2, BZW1, HYOU1, VPS28, HNRNPUL1, COPS6, PPIB, MRPL43, PSMA5, RPS3A, UBE2I, HTATSF1, PHGDH, DPP3, HINT1, ATP5F1C, NDUFS3, TOX4, CNN2, LSM8, RAB1B, ELAVL1, EIF3D, MDK, COL1A1, RPN2, NSFL1C, PDIA3, SELENOP, MTA2, SOD1, DUT, MPP1, ATG3, UNC119B, LMO2, GTF2F1, PTGES3, SRSF7, SNRPA1, NUTF2, MRPL27, HAND2, RAB6A, MRPS6, COPG2, MIMS2, FKBP8, MTLN, ALKBH6, NR2F1, UBE2G1, RSRP1, TAF13, USF1, HDGFL3, NDUFS4, ERH, H1-10, APP, EEF2, PDE6D, ENO1, RPS21, PLS3, NUP62, DAP3, HADHB, ZNF212, PPDPF, CAPNS1, C11orf58, DDX21, BTBD6, TPM1, MRPS16, ALDOB, BUD31, EIF2S2, NDUFA6, RPLP0, LRATD1, PRDX2, VIM, PSMD13, NCOA4, U2AF2, LAMTOR4, GADD45GIP1, ZFP36L2, IRF1, SNRPD2, EIF3J, SNRPE, BAMBI, PPP1CA, RAP2C, ELOB, ITGB1BP1, MFAP2, HSPE1, SNX17, HNRNPU, NSA2, TCEA2, ARPC3, SLC25A5, METRNL, GLUL, GATA4, CRKL, HSBP1, EIF4A2, NDUFA12, FKBP4, CA13, DDX46, UBL5, TMEM258, PSME2, RPL10A, IK, ILF2, RPL7A, PARK7, KRT8, TGIF1, RDX, HYPK, AP1B1, EIF4H, DBN1, NAA10, ACTL6A, GCA, MAF1, CHMP4B, LMO4, MCM7, RPS17, SERBP1, VAPA, NASP, SRSF9

Column: 12864_2023_9334_MOESM4_ESM.xlsx-transcription_factors-Unnamed_1
Caption: Among transcription factors that were highly expressed in both sexes at stage 6/7 (Table **S3**)  Additional file 4 Table S3. Relevant genes in gonad development, especially transcription factors
Genes (42): TGIF1, TAF10, SUB1, SSBP3, GATA6, STAT2, TLE5, MAZ, SLTM, GTF2A2, ZNF706, USF2, SOX9, USF1, GTF2H5, MAX, NFYC, ATF4, NCOA4, GTF2E2, ARX, CTNNB1, BZW1, LHX9, EMX2, NRBP2, TAF7, GATA4, TAF13, STAT1, NFE2L2, WTAP, NR2F1, GTF2F1, TCF12, OSR1, CNBP, CRTC2, UBTF, TCF7L1, SOX4, WT1
